Paper: PMC7779537
Source: Rummagene, which extracts columns of genes from supplementary tables. Genes are given as human symbols even where the study used another organism, and not in the table's order.

Column: main.nxml--Gene
Caption: cDNA was determined by qPCR. The specific primers used in qPCR were shown in **Table 3**  Primer used in this studyGDF8reverseSERPINE1GLUT4INSRIRS-1IRS-2EXT1HMGCRBUB1VCANSH3RF2BOLA2BGAPDH
Genes (12): BOLA2B BUB1 EXT1 GAPDH HMGCR INSR IRS2 MSTN SERPINE1 SH3RF2 SLC2A4 VCAN
